Source: Rummagene, which extracts columns of genes from supplementary tables. Genes are given as human symbols even where the study used another organism, and not in the table's order.

Genes (28): YBX3 GSTA2 PRSS2 CEL PNLIP RPS21 CELA3A RPS3A P4HB RPS14 RPL12 HYOU1 TFG EEF1B2 LRRC59 PEBP1 PABPC4 PRSS1 DDAH1 SSR1 PLA2G1B CPA1 HSPA5 RRBP1 CLPS PDIA2 PDIA4 PHGDH
Column: main.nxml--Gene
Caption: while 28 proteins were down-regulated in pancreatic cancer versus healthy controls, respectively (Table 1, **Table 2**)  PRM verified downregulated proteins in pancreatic cancer compared to healthy controls (ranked according to fold change)PLA2G1BPNLIPCELA3ACLPSCELPRSS2CPA1PDIA2PRSS1GSTA2PHGDHPABPC4P4HBSSR1YBX3RRBP1LRRC59PDIA4HSPA5HYOU1DDAH1EEF1B2PEBP1RPS21RPS3ARPS14RPL12TFG

Genes (1580): SNTB1 PHF12 LAMB3 GAMT FLOT1 FABP5 PBLD NOMO1 CBX5 BAG3 CLMN BAX ACTG1 RAC2 LAD1 CHERP MTUS1 ITIH4 POSTN STX7 CLINT1 CCL21 DDAH2 EEF2 NASP MUC16 UPF1 SON HNRNPU FABP4 CDC5L RAB10 NUP35 PER3 TMOD1 FBN2 LUZP1 COPS7A FBLN2 LIN7C LTBP2 SMTN FKBP4 GRB2 RRBP1 BCAT2 NUFIP2 OSGEP ADAR IGFBP3 ANXA2 TPD52L2 NFKB1 AOC3 SYK CASP3 SCLY PDCD4 UBA1 PAK2 PDCD5 TTC3 TMED7 TMOD2 TPST2 PAFAH1B1 CNN3 FBXO2 STRAP HNRNPK AGRN PRG4 CDC42EP4 MACF1 ATP5PD TNPO2 CENPC ATP5F1E DRG1 AP2A1 C19orf33 DNPEP MAP1B CSRP2 ENSA PPIE CFHR1 ZBED2 HYI CSPP1 H1-0 TOP1 LUM PYM1 LAMP1 MYO6 PPT1 REEP5 SPCS3 GFM1 FN3K ALCAM SRP54 MT-CYB ARPC5 PRPF19 CISD2 PNPO FSCN1 DLG1 ARF5 SF3B1 SIN3A G3BP2 SRP68 QSER1 NUP50 NUTF2 LTBP4 UFM1 PYCR2 MAGI1 NFX1 HDGF SNRPD3 MGMT SUPV3L1 RUFY1 PRDX2 UTP18 COX6C SGTA GP2 CRIP2 SNRPD1 BCL10 CD44 RTF2 AGK HOOK1 CD59 TFF1 UBA5 APOC1 CCDC9 CUX1 SRPRA SRSF4 HEXB LARP1 LARP4 SET DHX38 PAWR LAMA2 PPIC CNGB1 MAPT HSPB1 LGMN GPX4 DCDC2 SERPINA3 MBNL1 PSME1 DKK1 PSMD9 ELF1 ARCN1 NHP2 PRRC1 CETN2 TRIP10 BUB3 EEF1D ABI1 WIPF1 HEXA COPS5 ALDOA TIMM13 MFAP1 ABCE1 QKI NEDD8 CPNE1 SBDS CYB5A DPY30 KYAT3 ARPC2 NOVA1 PHF5A BCAT1 CTRC TJAP1 HSPB6 GSTM3 CTSG PPID PSMD8 REG3A MAX S100B CBX1 RACK1 GALNS UFC1 MC4R CREB1 SYN2 TRIM28 FSTL3 SPECC1 SMCO2 HEBP2 TTC38 HEBP1 MZB1 PAXX TPM1 GCSH APOH UBXN1 RAN CPSF7 CTRL DEFB1 SCG3 TMX2 UBR4 IWS1 SRSF2 ANXA7 MIA3 NME2 ELAVL1 MGP MYOF RABL6 TPD52L1 NOP16 GRHPR SF3A2 CD36 APOA4 NOL7 ESYT1 GPD2 PLIN1 MFGE8 CCT6A PUF60 ASPH HMGA2 IAPP AGFG2 TLN2 APMAP CRKL DCTN6 EFHD1 PSMD6 TFAM SPTA1 RBM39 TKT DSC2 APOA1 PEX19 CWC22 HSPB7 PARVA GLIPR2 BOLA2 LTBP3 MAVS ACAT1 CGNL1 VWA1 CCAR1 MYCBP DECR1 TRIM4 HMGN2 BTF3 PRMT1 HSPA9 FMOD BCAS1 ROCK1 AIF1 MCAM SND1 TMF1 CD81 PPP1R12A CPNE3 ATF7 HCFC1 YLPM1 WAPL PPIB RAI14 SRP72 RWDD4 P3H1 MT1G CALB2 NCOR1 STIM1 CCN6 KPNB1 BACC1 CAP1 AP2B1 FIS1 NIBAN1 LMNB1 WDR44 MMAB WFS1 CENPV PYGL CYP21A2 DCTN5 P3H3 MEA1 UFD1 DCTN1 MTA2 KIFAP3 HOGA1 TMED4 TGM2 TRPC3 ECH1 TRAPPC14 COBL SRSF9 IDH3A UQCRC1 LOXL1 AKAP8 ANK2 MYH9 NRCAM MFAP2 SETD7 GGCT CAMP GOSR2 SDE2 HNRNPR PLCH1 RBMS1 ACACB MIF SEC13 BPHL TOX4 DDX23 DHRS4 SRRM1 TIPRL PROS1 SRSF5 SELENOM NUCB2 HMGB2 XRCC6 OCLN MGST1 GAK KAT8 SARDH VAMP3 PCCA MVP RBM10 SRP19 PFDN4 ATP5MG SUMO1 THSD4 VSX2 SZRD1 SARNP RPL14 CARF PKP4 CHGB PGM1 PTBP3 HIP1 GPX3 PALM EDC4 ATOX1 CCS DNPH1 EFEMP2 SAP18 MCEE VTA1 WNK1 RSRC1 EIF1B LEMD2 VPS29 EIF1 RBX1 GANAB NOL3 NIT2 FLNB NUPR1 SCO1 CNDP2 DDX6 APEH KIF5B IGF1 PTGDS LAMB1 LSM4 NAMPT ILK NOSIP RBP2 BROX DDI2 NUCKS1 RALA DAG1 SUMF2 VPS4A EPN1 PIN1 QDPR SIPA1 NAGK VPS35 MYO1C DKC1 ENAM DEFA1 PPP1CA DDX46 RBM17 TDRP LPP EEF1B2 NSF PODN PCSK1 GREM1 EIF3D SP1 PBDC1 KRT7 SDC4 WFDC2 ADD1 BASP1 TONSL PFDN2 SNX1 TPM4 FRAS1 TIMM10 RBM14 MTUS2 KLK1 TPM2 PRG2 ASAH1 C12orf57 OTUD4 CADM1 ZEB2 STX12 ADRM1 SNX9 BPNT1 GSTK1 MUC5B TMED9 IDH3B ACOT4 COX5A VPS4B TACC1 LMOD1 GNS LMAN2 CHMP5 MSRB2 PALM3 PFDN6 FAHD1 HNRNPD BANF1 PLEK RPN1 GNB1 HRG CTR9 LETM1 RO60 PABPN1 RBM33 CNN2 CISD1 FABP1 PRPS1 TPM3 MPRIP GPX1 SPCS2 PSMD2 CD248 VCAN RWDD1 ACTN4 LYAR EVL SMNDC1 HMGA1 COPB1 CDC73 NPM3 PDIA2 THY1 ALDOC ARSD DDX5 NPTN MTDH BIN1 FKBP3 SLC26A3 AZGP1 ECI1 NUP58 CLIC1 TBL2 NFU1 NUP62 PGS1 BIN2 ZNF22 CSK VBP1 FLNA PHGDH RPN2 LDHD ITIH1 MOGS COMT WBP2 STAM2 MBD1 FKBP2 EFHD2 RGS11 CARTPT XPNPEP1 TNPO1 G3BP1 ERP27 MMP2 LDHA PGM5 GNAI2 PELO COG4 SPP2 SF3B4 PPP1R12B MCFD2 WDR4 KHSRP ILF3 SYAP1 ARFGEF2 LAMA3 SPAG1 HSPA5 ANXA3 DCTN2 HNRNPL PA2G4 WNK2 ARPC4 GMPPB WASF2 HSDL2 TRAP1 EEF1G COA6 UCHL1 MYO5C PTK7 BBX CYCS IL16 LACTB GMDS PTGIS SF3B6 GSTP1 EIF3A SCGN ERP29 COPA PLOD1 CFHR3 OSTF1 TAPBP EVPL NCKAP1 FHL2 AVEN NUBPL PSMD5 UBAP2 COMP OLFM4 TACO1 LDHB MYL6 PABPC1 ISOC2 ARL8B TCEA1 LAMC2 FKBP9 COPE SCRIB TPD52 FLII DHRS2 MFAP4 STAB1 TPP2 MPI SERPINF2 EIF2A TOM1 LDB3 CCDC6 QPCT POTEF NIT1 VMAC HSD17B10 PARP1 SNX5 CMC4 WIPF2 FNBP1 MTPN PALM2AKAP2 UGDH BAD LPA ETFA MESD SLK DR1 EIF3B NUP98 EIF2D CUL4B TANK AP3D1 HLA-DPA1 POLDIP3 NDRG1 STK26 CHST1 MTOR SYNRG MISP NUBP2 TACC3 PPWD1 NUMA1 CYB5B C6orf58 C1S GSTO1 SYF2 CTRB2 DCN THRB TFF2 WDR77 SNX3 PPP6R3 KANK3 GMPPA DDX42 STAU1 ZC3H4 CAPZB ABCF1 SF3A3 BSDC1 CAVIN2 AHSP SYMPK PTMA PLP2 ARF4 HMGN3 ALYREF PKP3 LASP1 NCK1 LRBA PCBP2 NEXN G6PD LMNB2 ARPIN NPNT KLC1 PPIL1 PDXK EHD2 NEBL SRPRB SPAG9 RTN4 C4BPB REG1B FN1 RAB7A SRP14 HK1 PCNA SCFD1 CDK12 CLIP2 AIFM1 CD99 GPSM1 HGS EPCAM CFDP1 PSMD3 DLG3 PRDX6 PURA SLPI CCAR2 ANK3 LAMC3 TSTD1 ACSM3 INSR PMM2 PCM1 TIMP2 GALK1 IVD GPNMB OSBP NDRG2 RIDA LRIG1 CNPY2 FYB1 DPP3 ZFP91 BLVRB SELENOP TAF15 PRSS2 RTCB SFPQ KNG1 PRCC ANXA1 BRD8 USO1 GSTA2 ATP5PO SEC63 DPYD REG3G HDDC2 HNRNPM TNS3 GLYR1 HABP2 ADIRF OAT NONO DDB1 STIP1 NUDC UIMC1 DEK CDV3 SAFB2 NIN TCEA3 LIMD1 SYNC RAD50 TIMM8B ENAH CASP1 BAG1 CNPY4 LMO7 GNMT ECM1 LYRM7 MBD2 PRELP PML CLIC4 RTN1 THBS2 FDX1 PCBP1 GFPT1 SSBP1 MAP7 APOD RETN VEGFA PRRX1 ACTA1 XRCC5 SASH3 DDX17 PRKDC NINL HBD SMAP2 ITIH3 FHL3 RBBP4 LXN FAM3C SBSN NID1 DCPS RGCC CUTA STK39 PPP4R2 OMD CFB LSP1 FUS CEL PSMD1 GPKOW PQBP1 SERPINF1 CD58 PTPRC PON1 ALG5 TPR KRT8 HPRT1 MSLN NAA10 EEA1 NCK2 PDIA6 SDHA RNF40 CUZD1 HAGH DTD1 CROCC PRDX5 SDHB CSTF2 BDH2 LAMB2 KTN1 PHPT1 HOOK3 SCRN1 RFC2 MRS2 AMPD2 RAB21 SCG2 C1QA TIMM9 CDC26 RBPMS RSU1 EIF3G VILL MT1E CD5L AAMDC APEX1 FOSL2 DAB2 ZHX2 CDC37 AKAP1 DUT CAND1 ARF3 DDX21 COPG2 EIF3J PUM1 MRC1 FAS SRSF3 PURB WDR33 CSRP1 HADHA ACBD3 RBM12 ETFB ATXN2 CXCL12 NOLC1 CNPY3 CIRBP COPB2 SKIC8 PLIN4 MAP1S TPPP3 RAPH1 DPEP1 UBXN6 NR3C1 AMBP CLCC1 ITSN2 ACLY POGZ LSM3 ACTN1 DFFA TPT1 UQCRH FUBP1 DSG2 DDX3X NAA38 MYO1D EHD4 MYH11 LBP GTF2B SNRPA ARRB1 FBLN1 ATP5PF KDM5A CSDE1 APOE MXRA5 FHL1 ANAPC15 TRA2B CSDC2 RCC2 TACC2 SFXN1 ACSS2 TIMP1 PDE3A HNRNPC PIN4 VIP NNMT TBCB SVIL PDIA3 LMAN1 INS BST1 ELOF1 COX5B JCAD ARL6IP5 PRG3 ICA1 RBM26 C1QBP UACA VAMP2 GSTA1 HDHD2 RBM25 MTAP NUDT9 UBE2N PSME2 ERP44 LMNA ARPC3 CNN1 ACAA1 NME1 SF3B2 TMED2 DPP7 TYRP1 TRA2A H2AC25 PTMS HCLS1 AKAP9 MLEC SF3B3 SCN2A EPPK1 SNX15 POTEJ PHB2 PGK1 EGLN3 ZFR SLMAP MYH14 LMCD1 LIMD2 KIAA1217 SUMO3 COA5 CDC42EP1 P4HB RCN3 AAK1 ATG3 FBLN5 IL18 LRP1 MEMO1 FBN1 GMFB HUWE1 TES HBS1L BOLA3 MFAP5 RALY MECP2 HNRNPF AGR2 MYLK HYOU1 MSH2 PPCS COPG1 ATP5MK ZGPAT CSN3 CNOT3 SLIRP CTRB1 MRI1 APOB PALLD TECR CKAP4 EIF3I TPPP RBM3 ISY1 GIGYF2 IGFBP2 ANK1 UCHL3 SSRP1 ADPGK DBNL RBM8A CAPG POMC APOC3 MYL4 CNBP OTUB1 F13A1 CAVIN1 MRE11 AEBP1 EIF3H DCD A1BG CRYAB ELN TAOK3 CHP1 MXRA7 CYGB ACTN3 C1QB ORM1 CCN2 CXCL8 PPBP OS9 PLPBP PIMREG SYCN GLRX5 PSIP1 POLR2A ALDH5A1 PABPC4 ARL3 GPHN NOP56 RBMX SP3 CILP FKBP5 COX17 PRDX3 PARP4 TTC1 NMT1 PPIF HINT1 AP1B1 DDX1 PPM1K AMZ1 PLIN3 THYN1 DENR LSM5 LSM2 TLR9 HMGB1 LCN2 PGM2 UFL1 SNX12 NUCB1 GGACT HMOX2 OPTN TJP2 SYNPO ASPN VASP VGF HINT2 STAT3 MT1A GMPR2 ELOB TUFM PGM3 MIEN1 NUBP1 GGT5 MSRB1 MCCC2 EFEMP1 PODXL PEBP1 TLN1 SFXN3 SPON1 DNM2 TXNRD1 GPSM3 SERPINA1 LTBP1 CTSA PSPC1 AP1G1 C1orf116 REEP6 KIF15 PFDN1 RHOA CTH POF1B VAT1 TNXB PDIA5 ITPRID2 TET2 OPA1 SKP1 IGFBP5 DIDO1 FOXO3 IGFBP4 DLD SNRPD2 COA4 ERAP1 ICAM1 BSPRY MANF CAV1 APOBR DDOST KANK2 EEF1A1 WDR1 TRABD UQCRB SRSF1 FYCO1 TMOD3 WDR5 JUNB ADK GMFG TKFC JPT1 PDIA4 SCYL1 ACADS HMGN5 SDC3 RBM15 RRP15 MT-CO2 COQ9 DIP2B ECI2 UBXN4 SS18 U2AF2 PRDX1 PLEC PPP1CB PJA1 IGLL5 PRKRA CPSF6 CHCHD4 SAA1 MAT2B ACYP2 SPEN MEPCE VWF BCAP31 TSSC4 APOA2 STK10 PLOD3 SAR1A GABPA GATD3 LAMP2 ANXA11 RTF1 PIGR UBFD1 CHID1 ANXA5 UBTF SPTBN1 XRCC1 KANK4 LAMA4 SPART RNASE3 TFG LSM6 CD34 MUC1 SLC25A6 C4BPA HTRA1 FARP1 EPS8 DDX3Y NELFE P4HA1 PSMD4 SP100 CBR4 ABI3 MT1X HNMT NOP58 HDDC3 MCCC1 PJA2 TXLNG AIMP1 CALD1 SCP2 AHSG PTBP1 CHDH ABCF3 COTL1 HIBCH AMY2B SPAG7 IRAG2 ERO1A LIMA1 FNDC1 VAPA GAA RNPS1 GLRX3 ZYX HIP1R NUMB ACYP1 AP2M1 ASPG SFRP4 BCL7A CALR CBX3 ACADM AIF1L CPT1C STK24 RAB2A LAMC1 VAC14 WAS MT1F CLIP1 MMP9 SELL VAPB BCAM STOM JCHAIN CRK SNX2 NPM1 RBM42 SMC1A AIDA MAP1A PSMF1 MAP2 SRSF7 GHRL CHMP3 SNW1 PRTN3 WASL SF3A1 EDF1 IPO5 COX19 TRIOBP RAP1A STMN1 PNPT1 CALU GATM PDS5A UBXN7 ENPP1 NUDT5 SUPT5H GKAP1 GRN SUMO2 CHD4 TNS2 ADH5 DTX3L PCNT SBF1 CWC15 SRSF6 DNM1L ITIH2 ABI3BP KLC4 TBCA RAB5C S100P MRPL58 GATA4 SRRT MMRN2 FXN ALDH18A1 SRRM2 RAC1 CMBL VDAC1 LSR DMD EIF3M GLOD4 MMP14 EPS15 TIMM44 CBR1 DCTN3 ADH1B FERMT3 PPP1R2 DDAH1 TXNRD2 ACTB CMA1 BLNK ITSN1 PARK7 LIMS1 PCCB PEPD SATB2 ABCD2 API5 MATR3 IST1 REG1A RRAS LZIC PREP PUS7 ANXA6 AHCY RGN FLNC PHF3 RBM4 ERH EMD LEMD3 RTCA CD2AP UBE2M S100A6 MBP GIPC2 SPIN1 HSBP1 ALDH2 DHX9 FANCE SNX17 IGFBP6 UQCRC2 EBF2 ATP5ME OXSR1 RSRC2 RCC1 EWSR1 IMPA1 CPXM1 SUMO4 LAMA5 PLVAP MYEF2 STAT1 C1R TMA7 H1-10 PPIA COPZ1 EHD1 OLA1 PALMD DMBT1 HMGB3 GAR1 EIF3C RHOG RAB1B THSD1 ISCA2 KIF5C SMS RCN1 VPS53 PYGB GALM ETHE1 VDAC2 H2AZ1 SMC3 BAG6 SYTL1 GPRIN3 SAFB TPP1 GOLM1 LSM7 SELENOH PTPA WBP11 EIF3F MNDA SCEL PRDX4 PCNP TXNL1 HBB DUS3L NENF MYH10 TWF2 FUBP3 DPCD LBH PKP2 GLRB PHB1 ISCU ERVMER34-1 ILF2 ANXA4 DCXR EIF3L ELOC ISLR PGAM1 MBNL2 LSM8 C1QC PFDN5 SNX18 MAP4 CDC42 VAMP8 FSTL1 SIDT2 ACSL1 GKN1 CORO7 NPLOC4 POTEI IRGQ NID2 HADHB MYL9 MSRB3 HM13 FFAR4 ERO1B ERC2 PTGFRN YAP1 PRSS3 EMID1 MYDGF NCBP3 HMGN1 VDAC3 CRIP1 MYO9B STAM PEA15 TXLNA SLTM COQ8A TMX1 CASS4 MMP8 AGFG1 NPC2
Column: mmc2.xlsx-Sheet1-Unnamed_1
Caption: Table S2. 2950 quantified proteins

Paper: PMC6557784
